Paper: PMC10536123
Source: Rummagene, which extracts columns of genes from supplementary tables. Genes are given as human symbols even where the study used another organism, and not in the table's order.

Column: vetsci-10-00574.nxml--Item
Caption: and feeding values, followed by G2, and then G1 which presented the lowest values (**Table 4**)  Nutrients digestion and nutritional values of tested dietsG1Digestion coefficients (%)DMOMCPCFEENFEFeeding values (%)TDNDCP
Genes (6): CP, ACE, TRDN, CFTR, DMPK, PRB3
